Paper: PMC6614366
Gene lists read by software from the paper's tables and supplementary files (Rummagene). Names were converted to human gene symbols, whatever the organism studied; row order is not kept.

Column: 41540_2019_98_MOESM16_ESM.xlsx-Data-Scaled_sensitivities_array
Caption: that significantly affected the expressions of other genes (Fig. 4c, right panel, Supplementary Data **14**)  Supplementary Data 14
Genes (19): YWHAZ, PRKACA, PTEN, MAPK13, TP53, MAP3K20, MAP2K4, PARP1, PIK3R1, PKN1, CSF1R, MAPK14, ATM, AURKB, SRC, TGFBR1, BAD, BRCA1, MAP2K3

Column: 41540_2019_98_MOESM8_ESM.xlsx-Data-NCBI_gene_symbol
Caption: the expressed targets by removing non-expressed targets, i.e., log2 gene expression values lower than **6**  Supplementary Data 6
Genes (17): EIF2AK4, TBK1, MST1, PKN1, MAP3K20, NUAK1, PKN2, PLK4, DDR1, PRPF4, CSF1R, TNK1, AURKB, MARK3, MAP3K11, SRPK1, CAMK2D

Column: 41540_2019_98_MOESM15_ESM.xlsx-Data-GeneSymbol
Caption: in MDA-MB-231 cell compared to other cancer cell lines (Supplementary Fig. 7, Supplementary Data **13**)  Supplementary Data 13
Genes (20): PARP1, TGFBR1, SRC, PRKACA, CSF1R, MAP3K20, BRCA1, PIK3R1, ATM, MAPK13, MAP2K3, AURKB, PKN1, YWHAZ, MAPK14, MAP2K4, TP53, SHC1, BAD, PTEN

Column: 41540_2019_98_MOESM14_ESM.xlsx-Data-Source_Gene
Caption: OmniPath,23 a comprehensive collection of human signaling pathways curated from the literature (Supplementary Data **12**)  Supplementary Data 12
Genes (19): PIK3R1, MAP3K20, BAD, MAPK14, MAP2K4, PARP1, SRC, SHC1, ATM, MAP2K3, YWHAZ, TGFBR1, PTEN, AURKB, PRKACA, PKN1, TP53, BRCA1, CSF1R

Column: 41540_2019_98_MOESM14_ESM.xlsx-Data-Target_Gene
Caption: OmniPath,23 a comprehensive collection of human signaling pathways curated from the literature (Supplementary Data **12**)  Supplementary Data 12
Genes (17): BAD, PIK3R1, MAPK14, ATM, MAP2K4, PTEN, SHC1, MAP2K3, TP53, SRC, PRKACA, MAP3K20, AURKB, YWHAZ, TGFBR1, CSF1R, BRCA1

Column: 41540_2019_98_MOESM7_ESM.xlsx-Data-Gene
Caption: the transcriptomic profiles of MDA-MB-231 from Cancer Cell Line Encyclopedia22 (Fig. 2b; Supplementary Data **5**)  Supplementary Data 5
Genes (34): SRPK3, TNK1, EPHA8, PKN2, EIF2AK4, DDR1, TBK1, CAMKK2, NUAK2, MARK3, MAP3K20, AURKB, PKN1, MST1, PRKG2, SIK3, KIT, ABL1, MAP3K9, PDGFRB, SRPK1, AAK1, CAMK2D, CAMK2A, PLK4, KDR, MAP3K11, CSF1R, DDR2, ABL2, RIOK2, JAK2, FLT3, NUAK1

Column: 41540_2019_98_MOESM7_ESM.xlsx-Data-Alias
Caption: the transcriptomic profiles of MDA-MB-231 from Cancer Cell Line Encyclopedia22 (Fig. 2b; Supplementary Data **5**)  Supplementary Data 5
Genes (5): EIF2AK4, MAP3K11, NUAK1, NUAK2, PRPF4
